Paper: PMC5721819
Gene lists read by software from the paper's tables and supplementary files (Rummagene). Names were converted to human gene symbols, whatever the organism studied; row order is not kept.

Column: JAH3-6-e005295-s001.docx-0-Table_S1_Primer_sequences_used_for_qPCR_and_siRNA_sequences_used_for_RNAi; JAH3-6-e005295-s001.docx-0-Table_S1_Primer_sequences_used_for_qPCR_and_siRNA_sequences_used_for_RNAi_1
Caption: normalized with respect to GAPDH expression level. The primer sets are listed in Table **S1**  Table S1. Primer Sequences Used for qPCR and siRNA Sequences Used for RNAi Table S2. Antibodies Used for Western Blot, FACS Analysis, and Immunofluorescence Analysis Figure S1. Rapamycin promotes cardiomyocyte differentiation. A and B, Quantitative real‐time PCR analysis of the expression of cardiac‐specific transcription factors and structural proteins such as NKX2.5, GATA4, RALDH2, MEF2C, MESP1, ISL1, cTnT, HCN4, MHY6, MLC2a, and MLC2v with or without rapamycin treatment at day 5 and day 12, respectively (n=6). C, The effect of different concentration of rapamycin on T (Brachyury) mRNA expression at day 3 (n=5). D, The induction of mesoderm marker gene Brachyury was blocked by 3BDO, a novel mTOR activator, and this effect was reduced by rapamycin addition (n=5). E, Transmission electron microscopic images of H9‐derived cardiomyocytes produced by the method described in Figure 1E. The white arrow indicates mature mitochondria, myofibrils with Z‐band, and intercalated disks. F, Representative flow cytometry data of GFP‐positive cardiomyocytes after lactate‐culturing purification. G, The concentration of rapamycin treatment influences the growth of EBs. Comparison of cell number (total) within indicated treatment. During days 0 to 3, 5 nmol/L rapamycin treatment increased the total cell number of EBs compared with the DMSO‐treated group. But 20 nmol/L rapamycin treatment inhibited the growth of EBs. The cell number was counted at day 10 (n=5). **P<0.01, *P<0.05; Mann‐Whitney U test was applied in B. 3BDO indicates 3‐benzyl‐5‐((2‐nitrophenoxy) methyl)‐dihydrofuran‐2(3H)‐one; CHIR, CHIR99021; DMSO, dimethyl sulfoxide; ID, intercalated disks; MF, myofibrils; Mt, mitochondria; PCR, polymerase chain reaction; Rapa, rapamycin. Figure S2. The antiapoptosis effect of rapamycin on hESCs in high‐density monolayer culture. A, Rapamycin was unable to promote the colony formation of hESCs. H9 cells were dissociated into single cells and seeded in Matrigel‐coated 12‐well plates at a density of 1×105 per well with different treatment with small molecules: 0.1% DMSO, 12 μmol/L CHIR or CHIR plus 10 nmol/L rapamycin (n=5; Kruskal‐Wallis test followed by Dunn post hoc comparison). B and C, The activity of mTOR is essential for the apoptosis of hESCs at day 4. Annexin V/PI staining analysis of the apoptotic level of hESCs with si‐mTOR or si‐TSC1/2 treatment at day 4 (n=6; **P<0.01, one way ANOVA) (B). Annexin V/PI staining analysis of the apoptotic level of hESCs with or without rapamycin treatment at day 4 (n=6; Mann‐Whitney U test) (C). CHIR indicates CHIR99021; DMSO, dimethyl sulfoxide; hESC, human embryonic stem cell; Rapa, rapamycin; si‐NC, negative control siRNA. Figure S3. TGF‐β signaling pathway is involved in mesoderm induction of rapamycin. A, The effects of activin A and BMP4 on Brachyury transcription level in mTeSR1 and RPMI/B27 culture conditions, respectively [...]
Genes (37): BAX BBC3 BMP2 BMP4 BMP7 CACNA1H CAT CD44 GAPDH GATA4 GPX1 HCN4 HK2 HMOX1 KCNQ1 KDR LEFTY1 LEFTY2 MEF2C MEIS2 MSX2 NANOG NODAL PMAIP1 POU5F1 SCN5A SMAD6 SMAD7 SOD1 SOX2 TAPBP TBX1 TBX5 TBXT TNNT2 TP53 WNT3
